Paper: PMC8795796
Gene lists read by software from the paper's tables and supplementary files (Rummagene). Names were converted to human gene symbols, whatever the organism studied; row order is not kept.

Column: ijmsv19p0213.nxml--Gene_Symbol
Caption: network. According to the degree in network, the top ten ingredients were MOL001689 (acacetin), MOL00483**5**  The information of top 50 targets of degree values from analysis cytoscapePTGS2ALOX12JAK3ALOX15CDK4TNFADAM17MAPK3PIK3CBPLA2G1BADORA2BCYP17A1SHBGERN1IL2MMP8JAK1PIK3CGPTPN6RELAAKR1B1ITGB1S1PR1PIK3CDAKR1C3
Genes (15): IL6, TWIST1, IL17A, IL18, ITGB2, CD19, IFNG, TLR4, CRP, CCL11, IL1B, CARTPT, CXCL1, CCL2, CCL17

Column: ijmsv19p0213.nxml--Gene_Symbol_1
Genes (15): HMOX1, CXCL5, IL13, IL6ST, CCL24, CSF2, CD40LG, MYD88, IL33, IL4, TNF, CASP1, TGFB1, SIRT1, CXCR2

Column: ijmsv19p0213.nxml--Name_of_targets
Genes (25): MMP13, PIK3R1, ABCB1, MAPK14, NOS2, PARP1, HSD11B1, MTOR, EGFR, ALOX5, ADORA2A, F10, LCK, STAT3, ABCG2, ADORA3, MAPK1, PPARG, MMP9, MMP3, NR3C1, MAPK8, SYK, PIK3CA, PTGS1

Column: ijmsv19p0213.nxml--Name_of_targets_1
Genes (25): SHBG, ERN1, ALOX12, PIK3CG, ITGB1, CYP17A1, TNF, MMP8, ALOX15, MAPK3, ADAM17, PTPN6, JAK3, JAK1, S1PR1, PIK3CB, IL2, CDK4, PTGS2, RELA, PLA2G1B, AKR1C3, PIK3CD, AKR1B1, ADORA2B
